Paper: PMC10770597
Gene lists read by software from the paper's tables and supplementary files (Rummagene). Names were converted to human gene symbols, whatever the organism studied; row order is not kept.

Column: main.nxml--Gen
Caption: Results of crosses F3 to F15 are summarized in **Table 2**  The frequency of ae mutants over 15 generations after F2 cross. (LW- left wing; RW- right wing; DW, double wings; ♂- male; ♀- female)F3F4F5F6F7F8F9F10F11F12F13F14F15F16F17
Genes (8): PRB3, CLIC1, MSH5, PPT2, GPANK1, WHR1, C6orf47, BAG6

Column: main.nxml--Filial
Genes (9): F3, F8, F10, F12, ATP5PF, F5, F11, F7, F9
